Paper: PMC11040166
Source: Rummagene, which extracts columns of genes from supplementary tables. Genes are given as human symbols even where the study used another organism, and not in the table's order.

Column: mmc1.pdf-6-Overlapping_gene_s; mmc4.pdf-14-Overlapping_gene_s
Genes (20): SYTL1, H3C12, RGL3, CCDC152, ZNF521, H3C6, HAPLN1, PLEKHH3, CAMK2A, ZBTB38, ESPN, TET1, NPR2, IGF1R, TTC24, WNT5B, FBXO2, GNG4, TNNT1, SLC6A18

Column: mmc1.pdf-8-RPTOR; mmc4.pdf-16-RPTOR
Genes (9): TSKS, CHRD, CHD5, MXRA8, CD151, ZBTB18, CHST1, PKP3, SHANK1
